Gene lists read by software from the paper's tables and supplementary files (Rummagene). Names were converted to human gene symbols, whatever the organism studied; row order is not kept.

Genes (9): SERPINE1 SCGB1A1 FGB ANPEP HLA-A NPPB OAS1 CCL2 TLR4
Column: fonc-13-1151434.nxml--Target
Caption: OAS1, SCGB1A1, HLA‐A, NPPB, FGB, CCL2, TLR4, and SERPINE1 were conducted. As listed in **Table 4**  The docking energies and number of hydrogen bonds of 9 targets and quercetinANPEPOAS1SCGB1A1HLA-ANPPBFGBCCL2TLR4SERPINE1

Paper: PMC10031047
